Source: Rummagene, which extracts columns of genes from supplementary tables. Genes are given as human symbols even where the study used another organism, and not in the table's order.

Genes (8): ATP5PF, F10, F2, F3, F5, F7, F8, F9
Column: main.nxml--Benchmark
Caption: iterations. The STD and average that were achieved for test functions are detailed in **Table 3**  Outcomes of the developed farmland fertility optimization algorithm compared to other existing algorithmsF1SDF2F3F4F5F6F7F8F9F10

Paper: PMC10772376
